Paper: PMC12414907
Gene lists read by software from the paper's tables and supplementary files (Rummagene). Names were converted to human gene symbols, whatever the organism studied; row order is not kept.

Column: main.nxml-Table_2-Gene_name
Genes (19): HIPK2, VKORC1L1, NRXN1, KRAS, IGF1, MPPED1, PPFIBP1, BHLHE41, RASSF8, MSI2, SCUBE1, ANKH, CAPZA3, PTPRF, SOX5, EPHA1, TSPO, NTM, CHIA

Column: mmc6.xlsx-Table_S5-Unnamed_4
Genes (11): VKORC1L1, MSI2, SLC5A1, SOX5, PPFIBP1, CHSY1, PTPRF, MPPED1, SCUBE1, CHIA, HDAC11

Column: mmc8.xlsx-Table_S7-Unnamed_1
Genes (155): RASSF8, LPAR5, HNF1B, FHL2, PRR5, SPIC, LBH, TRAPPC9, CDH18, DNAJC24, URB1, TRIO, CACNA1G, SAMM50, PTPRF, SEMA6B, MPPED1, PPARA, PTK2, R3HDM4, ARFGEF1, TCHH, SPAG9, RAP1GDS1, CDH12, FHIT, TXNRD1, NRXN1, RTN1, EPHX1, CEP85, CPA6, MIER2, BHLHE41, GFRA1, CBLN1, IGF1, UBXN6, PLIN4, ARHGAP5, OR10AC1, CNKSR1, SLC35F4, STAB2, KRAS, KIAA0930, GYS2, TSPAN5, HIPK2, KCND2, UPK3A, SIK1, SOX5, HDGFL2, DENND3, RREB1, SHANK2, DOK6, NT5DC3, GMDS, EPB41L2, SHISAL1, ARG2, WNT7B, ATRNL1, SLC32A1, MRM1, NFYB, TGFBRAP1, TMTC2, SHISA9, MSI2, PARP1, SETD5, CYB5R3, TSPO, RSPO3, ARFGAP3, TMEM245, RPTOR, CDH4, DDX52, TSNARE1, N4BP1, CLIC5, APPBP2, PNPLA3, FAR1, TMEM260, VGLL4, PLXNB3, HDAC11, LUC7L3, CHIA, SLC18A2, CHAF1B, SLC45A4, MTTP, ETFRF1, YPEL5, PARVB, MARCHF6, KCNK18, FRMPD4, AKAP7, FBLN1, ANKH, MARCHF11, CHAF1A, GFRA4, EPHA1, CAPZA3, MSRB3, PARPBP, GPR20, NTM, PRODH, CD226, PLEKHA5, EVA1C, CCDC90B, EPHA3, WASHC3, PACSIN2, LAPTM5, SCUBE1, ANKRD26, FBLN2, CHST15, PARVG, DRAM1, NCK2, PPFIBP1, OTX2, AVPR2, SGK2, HSP90B1, KTN1, BIK, FOXF2, SLC5A1, VKORC1L1, F13A1, ARHGAP40, CLDN14, NPAS3, ATXN10, GALNT12, THAP5, ANKRD24, CLCN1, ATG14, SULT4A1, RNF213, ASCL1
